Paper: PMC5411764
Source: Rummagene, which extracts columns of genes from supplementary tables. Genes are given as human symbols even where the study used another organism, and not in the table's order.

Column: supp_gr.213595.116_Supplemental_Table_S4.xlsx-Gonad_30d_Female-biased-Gene_symbol
Caption: Supplemental Material
Genes (203): AMBP, FTCD, GATM, UCHL1, DNAAF3, COL23A1, DRC7, HBZ, C1QTNF2, HBG1, GAMT, CALB1, IRAG2, KCNH4, EFHC2, HMGCS2, SLC25A47, DLK1, SALL3, ZP3, ASTN2, UGT1A1, PLA2G4F, MIOX, HHIPL1, CCDC30, HYAL2, VEGFC, CPZ, TENM3, LRP8, CFAP100, SLC2A2, OXTR, KLHL4, TMIGD1, TES, NBEAL1, SOCS1, CYP11A1, PLG, TMTC4, FAM3D, FAM110C, SPOCK3, FSD1, PDZK1, NKD1, PTPRO, MFSD12, STC1, WNT11, TMEM52B, STK33, KASH5, ISM1, MYB, GJB2, CLDN6, ARG2, TFPI, PNLDC1, KRT7, DNAI1, LPO, PDILT, B4GALNT4, CLCNKB, FGB, RHAG, F3, SLC13A4, PCSK5, SVIL, PRSS35, G6PC1, DRAXIN, KYNU, CLPS, WNT2B, TNFSF10, C5, EPS8L3, SPARCL1, SLC22A6, IL17D, FABP5, WFDC12, KATNB1, GLYATL3, SIK1, ASAP1, SULT1C3, CFC1B, ALB, SYT12, ADGRD1, RFTN1, CDH16, SLC22A3, AGPAT4, MEPE, VEGFD, WNT4, CDK3, SLCO2B1, MOCOS, FABP7, RASGRP1, MYRF, ARX, CHST15, LRP6, GREB1, CALML4, NCAN, FMO3, IGFBP2, PPM1E, GPLD1, SCIN, LIMA1, CYP2E1, RASSF3, GNS, PDE7B, GUCY2C, APOA2, FTL, XDH, PRUNE2, SHISAL2A, FST, RAD50, TBXA2R, FRMPD4, ALOX5, CACHD1, BMP3, APOB, ROBO4, MAP7D2, GLDN, ARHGAP27, BIN1, FRY, FAH, TMEM139, TTC38, BCO2, LRRC52, HSD17B1, FAAH, ACSM4, ANHX, ACE, CDH5, UPK1B, ADH6, GSTA4, SLC37A4, NRIP1, TDRD1, COL19A1, ZP1, CCDC3, SPON1, ACY3, GALNT11, SMIM24, APOM, ITGB4, TRPM5, ZBTB7C, SLAMF9, CCDC158, JARID2, DOCK8, CRISP2, RFXANK, SLC12A1, LRRC40, LY86, NRAP, TSPO, WIF1, SLC13A3, DAO, EMX2, TMEM200A, S100A11, NPHS2, ADGRV1, ALDH1A1, GLDC, LMO7, VSTM2L, PTPRQ, DIRAS3, ARHGEF37, RAPGEF5, PXYLP1, CTH

Column: supp_gr.213595.116_Supplemental_Table_S4.xlsx-Gonad_30d_Male-biased-Gene_symbol
Caption: Supplemental Material
Genes (235): TTYH3, EPS8, SMAD7, SNAPC3, SLC16A8, CHGA, SPTLC3, STON2, JAM2, MAML3, ACSL6, ZDHHC11, NFKBIZ, SCRN1, SLITRK6, BCAS1, SYNE2, COL9A1, PTPRN2, GAL3ST1, VCAM1, SLCO4A1, DKK3, ABCA3, LRTM1, DMRT1, SNED1, COL9A3, CLU, RASL12, PRELP, PLTP, AHRR, NCKAP5, AMH, SCRG1, AGRN, HYAL1, OAT, CDO1, CALB2, PLIN2, SHISA5, ANKRD37, FARP2, RNF144B, TSPAN7, CA8, CHRNA2, SCN4B, CPE, SCD, KHNYN, WLS, SYNE1, LZIC, DHCR7, MRAP2, LRRC75A, USP43, SPR, TMEM100, EFHD2, SMAD5, NME3, AK5, PTN, TAP2, NPC2, NPFFR1, NIPA1, NRIP2, FANCB, PCTP, CLCA2, PSPH, USP6NL, FRZB, ENPP6, SLC38A2, ADGRG6, RAB21, EIF4A3, MSMO1, CALR, PLEKHG4B, MYLIP, SLC27A5, NRIP3, KRT19, XKR8, CFI, TCF7, DEGS1, MATN4, TMOD3, EEFSEC, CTBS, GJC2, WWTR1, PSAT1, PRSS12, GRTP1, GAS2, HERC5, CFHR2, MDK, PTPRZ1, SERPINH1, TESK2, MICAL3, LIPG, GRAP2, NCEH1, TTC17, SORL1, SLC22A23, BCHE, SCARA3, SMAD6, STK39, KRT14, PNMT, CNTN2, OCRL, SIGMAR1, NKX2-6, TACC1, CLEC3B, MPZL2, TMEFF2, CYP2C8, LIPA, CYP4F22, FAAH2, CAVIN2, TMEM35A, PLEKHA5, COL18A1, TBX15, APBB3, ELOVL5, EXTL3, PLS1, MOSPD2, OASL, MYLK, MDC1, RIPK4, LAMA1, LY86, ADIPOR2, ID2, AMY2A, NIPAL4, NTN4, MYCN, NPY, ANKH, USH1G, SUN3, GCM1, CNN1, CLDN11, FA2H, CD14, INHA, SEMA4D, ACBD7, RPIA, PEX5, ERBB2, SDC2, NOL8, GRIN2B, SETD7, RBPJL, GDF10, MET, NTMT2, AIF1L, TMA16, GPR39, EEPD1, FAM162B, MORC1, GPAM, DSP, SLC29A1, FBLN7, IFIH1, GLB1L2, SERINC5, INKA2, SMS, RHOU, ADAM15, CD5L, GPR37L1, CLEC18A, COL8A1, RLN1, MINDY2, FAM169A, TRIT1, LYPD1, LPCAT2, SOX9, KBTBD13, CHRNA7, ENPP2, MTCH1, CACNG7, TTYH1, NR5A2, MAF, SH3TC2, PIK3R6, KCNK17, RABL6, KCNT2, CCN1, TNMD, SYT7, ARHGEF19, HDAC3, YPEL2, PHLDB2, COL11A1, DMXL2, CIT, SH3BP5, ANKRD29, GPX3, PDIA4

Column: supp_gr.213595.116_Supplemental_Table_S4.xlsx-Gonad_3d_Female-biased-Gene_symbol
Caption: Supplemental Material
Genes (50): PTPN14, MEGF6, DICER1, MDN1, PRDM11, LMNB1, CLSTN3, ESR1, SYNE2, DOK6, VCPIP1, NGFR, LMTK2, CDON, MRTFB, EDNRB, IQSEC3, APPL1, NACC2, SRGAP2, LIFR, CEP170B, AMER1, PHEX, PGAP1, PPM1L, RC3H2, AFF2, ITGAV, PHIP, AFF3, IGF2BP3, ST8SIA5, AGO2, HMBOX1, DST, DAAM2, BMPR2, PLCE1, ASAH1, SEMA5A, SESN1, ATRNL1, XRN1, ARFGEF3, BACH2, CREB5, NF1, LMBR1, RNF150

Column: supp_gr.213595.116_Supplemental_Table_S4.xlsx-Adrenal_30d_Female-biased-Gene_symbol
Caption: Supplemental Material
Genes (84): CXCL13, CTSZ, CLDN6, LPO, PCSK9, ACMSD, MSRB2, STAP2, CALML4, IGFBP1, MUC4, ATP6V0D2, RIBC2, DHRS1, ALOX5, DAO, EMX1, SLC12A8, SDC1, SLC60A1, SLC13A5, LGALS12, TMEM86B, FAM3D, ANXA8L1, NHERF4, CRISP2, KRT8, PLG, RNF212B, TSPAN1, RHCG, ATP6V1C2, ALDH8A1, AMBP, VEPH1, SERPINI1, SLC5A2, KCNJ1, APOA2, ME1, AGTRAP, SLC25A47, AOC3, UPK2, HPN, GLYATL3, LYPD2, GUCA2B, CALB1, HMGCS2, ATP6V1B2, DHRS7, CMBL, OR52B2, SFN, BPHL, SHMT1, ARG2, EPHX2, STC1, CHRM1, PDILT, MIOX, CTSH, MGST1, GAMT, NNMT, SNTN, SERPINA4, ISCU, DBNDD1, NHERF1, ZFAND2A, FABP4, DCAF11, ACE2, MPC2, SLC22A6, FABP1, FOXI2, SLC44A2, CFC1B, CYP46A1

Column: supp_gr.213595.116_Supplemental_Table_S4.xlsx-Adrenal_30d_Male-biased-Gene_symbol
Caption: Supplemental Material
Genes (363): CEP131, INKA1, DPCD, REST, PTH2, PDIK1L, RETN, CEL, WDR74, MIGA2, BPIFB2, LIM2, GPATCH4, PCBP4, NAA38, MXRA8, VPS28, SOX9, ZNF526, PSAT1, UBN1, NOP58, TRIM67, MAP2K6, RRP9, TDRKH, NT5E, NCKAP1L, RPL7A, RRP8, MYL2, FAM133B, TOMM40L, CD40, MAN2A1, CA8, NCS1, BTNL2, BMPER, DRC2, MOV10, PREB, CD164L2, PSMB9, CTSG, SNCB, RASL10A, PAQR7, PCDH9, RIIAD1, SYMPK, SPTY2D1, CACNG2, PPP1R12A, BLVRB, FAM167A, SEC62, PPRC1, RCC2, PPIG, NOS2, EPB42, TAF6L, CEP85L, MSI2, NGDN, XRRA1, PWP1, UNC79, DSP, CARD9, CHRNA2, MAP6, LRRC71, ANGPTL5, CTU1, WDR6, HDC, SCARA3, BRD9, JAM2, PRKACA, CLU, ZNHIT1, CHRNG, DNAJB2, DYM, ANKHD1, DNAJB13, CNPY3, RGS5, PTGFRN, MTCL3, MBLAC1, GPS2, ADAT3, TSHB, PPP1R1A, SLC29A4, PCGF1, S100A10, LAMTOR4, CTTNBP2, MRPL49, PLAGL2, NAA25, POLR1G, CDK20, SRRM1, BRD4, NDUFA1, GPATCH2, TAP2, MYO6, CCDC159, PNMT, GARIN5A, AKAP5, PRIM1, FAM135B, FXYD7, FXYD5, SYNE2, HMGXB4, MAF, NFIB, RAB24, UBXN1, NPTXR, HRC, RORA, INHBA, GPR83, SSNA1, GABPB2, FKBP11, CRYGS, LRRC14, FXYD6, AAAS, ODAD3, ZNF827, MAP7D2, ECM1, ABCG1, PLTP, QRICH2, TMEM198, MFAP4, KMT2D, CPLX1, ARL9, TIMP1, DPH1, BSN, ACTN2, WFIKKN1, MORN4, CDC25C, PLAUR, TSPAN18, RTF1, TMEM203, CFHR2, RPUSD3, ESPN, PHIP, RAD51AP1, LY6G6C, TAC3, AHI1, RUSC1, S100A1, ANTXRL, RILP, TRMT112, THOC2, PURA, ITGB1BP2, RPL37A, ZNRD2, NIM1K, RNF31, PEX26, SIRT7, FDX2, IFI16, FAM229A, ZNF318, REEP2, MINDY2, HINT3, INO80, MTMR9, CCS, ETHE1, TOB2, SPINK1, EIF4E1B, NUDT17, CNPY4, NAALADL1, HDAC4, MDP1, GNG3, HOXA9, ABI3BP, POU6F1, HCRT, TMOD4, DXO, GPR153, PI16, EFEMP2, DCC, ZWINT, CCAR1, THRA, SRCIN1, AFDN, TTC39A, WDR90, COXFA4L2, DNAAF4, RCE1, DRC4, CLEC3B, AMH, PRDX5, CTDSPL, FKBP5, TMED1, THEM4, NKAP, RPL3, JTB, SLC23A2, CYP17A1, CDH13, COL9A1, NPY2R, MLEC, FILIP1L, ENDOD1, MERTK, BPTF, TMEM145, MEGF6, SLC26A11, RACK1, LSAMP, KRT14, AP3B2, EHBP1L1, AKAP17A, EXOSC1, SMAD4, MCMDC2, CPEB1, UBE2C, LIMCH1, B4GAT1, USP42, AMZ1, FKBP2, POLM, NUDT18, LGALS7B, CACNA1E, ITSN1, ZCCHC17, RGS14, KRT19, ADIG, PYGB, CENPV, MEIOSIN, PCED1A, RNASEH2A, CDCA5, ILK, AP3D1, ZCRB1, SMIM7, HAPLN2, HOXD12, PTCRA, PEX6, PTPRZ1, EIF4A3, NACAD, IDO1, TLCD1, SLC6A15, PSIP1, ULK2, PIP5KL1, C5AR1, PSMB6, TMEM214, METTL3, FAIM2, RHEBL1, FAHD2A, PARP10, P4HTM, BNIP3L, COL23A1, CRYBA2, PARD3B, RADIL, LMOD1, MTHFR, S100A13, TMEM47, ELFN2, SLC16A6, MATN4, NECTIN2, ERCC1, ECE2, NEFH, ZNF347, MAFK, UPF2, RYBP, CHADL, ZNHIT2, PDE2A, ZBTB9, AMIGO1, RBM28, MAP4K1, PLXND1, NABP2, SEMA7A, UBN2, KLF9, WBP4, TYMP, ASNSD1, CYB561, DKC1, PRR7, SND1, GOLGA7B, SSTR2, PPP1R35, COX5B, CFAP144, RSPO3, NEURL2, MPHOSPH8, CIB4, CYP21A2, ARSA, STAR, DENND2B, CFD, ELOVL6, NUDT22, POLH, CYB561D2

Column: supp_gr.213595.116_Supplemental_Table_S4.xlsx-Adrenal_3d_Female-biased-Gene_symbol
Caption: Supplemental Material
Genes (35): TMX3, XRN1, EDNRB, FCHO2, KNDC1, RNGTT, PRLR, GLS, LMNB1, PAN3, YAP1, ERMP1, CDON, RBM24, PTPN14, BACE2, XIAP, LMTK2, ASAH1, PROX1, SLC30A7, SKI, PHEX, PTPRA, LIFR, DYRK2, SECISBP2L, WWTR1, SLC9A3, PTBP3, DICER1, NR3C1, MAP3K1, RICTOR, PXDNL

Column: supp_gr.213595.116_Supplemental_Table_S4.xlsx-Adrenal_3d_Male-biased-Gene_symbol
Caption: Supplemental Material
Genes (7): TMEM174, BTNL2, LGALS2, S100A16, FABP1, BLOC1S1, SENP3

Column: supp_gr.213595.116_Supplemental_Table_S4.xlsx-Mesonephros_30d_Female-biased-Gene_symbol
Caption: Supplemental Material
Genes (57): SLC27A5, APOA2, GLYATL3, PXMP2, NPPC, KCNJ1, CHRM1, MEP1B, TMBIM4, LUZP2, AADACL4, ACMSD, AUH, SLC13A5, CLDN8, RRAD, ARG2, CYP2W1, HSD11B2, FABP4, ALOX5, DAO, MLANA, FBP1, SELENBP1, SLC24A4, AURKA, GSTK1, METRNL, HBZ, GZMB, SDSL, GUCA2B, SLC6A7, FAM3D, ATP6V1B2, GTSE1, BDH2, CCND3, LRRC39, CDO1, S100A1, TTR, EPHX2, HMGCS2, ZFAND2A, ACAT1, LPO, GYS1, SLAMF9, UCHL1, THNSL2, LYPD2, KYAT3, CXCL10, PDILT, DNTT

Column: supp_gr.213595.116_Supplemental_Table_S4.xlsx-Mesonephros_30d_Male-biased-Gene_symbol
Caption: Supplemental Material
Genes (177): NETO2, AP3D1, CSPP1, CEP131, PHF20L1, RSPO3, ARHGAP36, OPCML, CCDC170, AMH, PARD3B, CHGB, MYCBPAP, SPTY2D1, BCHE, DMXL2, CCDC34, HSD3B2, SOX9, LMOD1, DNAAF4, CCAR1, ETV7, COL6A3, NOG, HMGXB4, PLAGL2, RPGR, HSPB1, ANKEF1, VWA3B, DRC4, LRRIQ4, SLC26A4, WFIKKN1, CFAP54, DRC9, CROCC2, QRICH2, INHBA, KCNJ11, DNALI1, HYDIN, DBH, MLN, NEFM, TMED1, TMEM200B, AK9, COL9A1, LAMC1, DNMT3B, ABI3BP, FAM133B, CTSK, CTTNBP2, KCNJ14, PABPN1, FILIP1L, CHGA, BAZ1A, ECM2, CALB2, MXRA8, KLF9, IGFN1, UBN1, TMC3, FAHD2A, PDIK1L, AHI1, KMT2D, OSTN, DBNDD2, TEKT1, MATN4, MORN3, SPATA17, ISM2, FKBP5, PNMT, S100A10, COL16A1, COL24A1, TRPV2, LRRC71, ATP1A1, KCNMB1, CNN1, ARID4A, UGDH, MMP19, TBX10, MFAP4, DNAAF19, PGM1, MCIDAS, MAF, SLU7, COL23A1, DUSP26, PMCH, CC2D2A, DRC2, PPP1R12A, NKAP, COL12A1, PHIP, FOXG1, ANAPC15, ITSN1, TAF1C, KRT14, EHBP1L1, LHB, CEL, USP42, ANKHD1, FUT6, SBNO2, ZP3, ECM1, COL15A1, CEP290, SREK1, WDR17, SPMAP2L, BBX, AGRN, ZCCHC17, DDIT4, CFAP210, PCDH9, RSRP1, PSIP1, CLU, ZNF827, SLC23A2, MAFK, C5, CFD, REST, LRRC18, DNAJB13, PWP1, GART, SLC18A2, ZSWIM2, RORA, TIMP1, YPEL5, CHD2, MGA, TOB2, DEDD2, THOC2, AKAP12, TEX14, STMND1, CACNA1E, ST6GAL2, SHF, MAP3K19, CDC25C, LRRIQ1, SREK1IP1, CYGB, CFAP70, LGALS1, AKAP17A, TMEM145, BPTF, TTC39A, LCA5, CRB2, LGALS2, AGBL2

Column: supp_gr.213595.116_Supplemental_Table_S4.xlsx-Mesonephros_3d_Female-biased-Gene_symbol
Caption: Supplemental Material
Genes (18): HOXA9, TEKT4, ENO2, HOXC10, CHMP4C, AXDND1, TMA16, BBX, ERVV-2, TAGLN, DCDC2, LGALS1, SLAMF9, S100A13, FRAS1, SAXO4, SCAMP5, PHF20L1

Column: supp_gr.213595.116_Supplemental_Table_S4.xlsx-Mesonephros_3d_Male-biased-Gene_symbol
Caption: Supplemental Material
Genes (5): LYG2, TF, WFDC12, FCRL2, EIF4A3
